Paper: PMC12489129 (part 1 of 4)
Gene lists read by software from the paper's tables and supplementary files (Rummagene). Names were converted to human gene symbols, whatever the organism studied; row order is not kept.

Column: 41598_2025_16523_MOESM1_ESM.pdf-0-mRNA_validated
Genes (19): GAPDH, VIM, MYMX, ESPL1, MYOM1, SVIL, SPC24, ADA, MYH2, CENPW, GINS2, CSRP3, ATOH8, MYL2, CENPS, ALOX5AP, MYOM3, MYOM2, TSPAN7

Column: 41598_2025_16523_MOESM6_ESM.xlsx-Sheet7_DTU_0-3-groupID
Genes (1061): TEAD2, DUSP28, USP28, DNAJB6, DST, MCF2L, TSEN2, SLC49A3, CSDC2, COLQ, GBP3, CEP70, NXF1, DLGAP4, DHRS7B, NPIPA9, RIMKLB, STAU2, MICAL1, AZIN2, HPCAL1, ATP1B4, BCLAF1, TMPO, CERS5, MICAL3, IP6K2, H2BC11, PIGC, PCBP4, MYPN, TYK2, CDA, PTPA, ZNF680, TUFT1, WNT10A, MLIP, MRPL42, RIPOR2, CDK5RAP2, CASZ1, SIRT2, FAM131B, PNPLA6, SKA2, HUS1, IPO9, ADPRHL1, HAGH, MYCL, RWDD3, POPDC2, MPI, TERF1, H2AC6, RABEPK, NDRG2, ZNF691, MTHFR, USP2, VAC14, MAGI1, AGAP3, DOCK6, SYNPO, MEGF6, GGT5, BOD1L1, SIPA1L2, LIG1, PPA2, ERCC1, MNS1, WASHC2C, RBM10, NUP93, VCL, FRMD4A, WSB1, DENND1A, NHERF2, GLIPR1, MVD, COASY, MYL5, ZNF419, GET1, JAZF1, FBXO5, TRPM4, IFRD1, TMEM126A, IGSF23, RHBDF1, H3C6, AP2A1, DCAF15, PIF1, UBL5, ZNF138, TMED2, C1QBP, POLR1H, ATP11A, LYSMD4, PLAC8, PACC1, REPIN1, ZNF615, POU5F1, DUSP12, TFAM, PXYLP1, HMGN3, KNOP1, SLC25A10, MYO5A, CTSH, GCDH, HCFC1R1, ZNF738, ATM, GON4L, MAP3K5, ZSCAN9, SIRT3, TBC1D31, TAF12, BNC2, CD81, NFATC1, PPM1N, SMC6, IDH3G, NEK4, CDK2AP2, P4HA3, TTC7B, TRMT13, LRP4, ST8SIA2, ATAT1, CDC42, UMPS, ERV3-1, TYRO3, TDRKH, MYL2, PACSIN2, CNNM3, ETS1, TNFSF4, AFF1, PIDD1, MAST4, MRPL2, CLDND2, HMMR, NTAN1, HDAC9, CSTF2, DPF3, TMEM245, MCOLN1, PLXDC1, THY1, TAOK3, NEK1, ANO6, CASK, INPP4A, WBP1, TRIM16, NEDD4, DVL3, APPL1, KIDINS220, ALKBH1, CRTAP, MTHFSD, SLCO3A1, SEC14L1, CSRNP2, ITGB1BP2, PLP2, AFAP1L1, FGFR4, KCTD2, SIDT2, PSMB8, MRE11, NDRG3, N4BP3, MICOS13, PTS, ACOT2, ATP1B3, MAP3K7, SLC27A1, CSGALNACT2, PEX2, SLC25A37, CCNO, VPS53, IKBKB, BFAR, PPARD, MARK4, DDI2, TMLHE, ANKS3, PLEC, RSF1, MGST2, OTOG, B4GALT2, RAD1, PRKAR1A, PODXL, NT5C2, RIBC1, NAV3, MATCAP1, PGPEP1, BAHCC1, BTN2A1, GBF1, AUTS2, ASAP3, CCSER2, CRYAB, PHF19, TRAK1, TNNC1, ZGPAT, PLAU, TXNL1, NPIPA7, CHN1, MSANTD3, CDKN2C, LRP8, IFT38, ANKRD13D, ATP1B1, DRAP1, ZDHHC16, CCDC66, AK6, RBM4B, ZNF517, COL25A1, C12orf76, ZNF101, SPEG, TTLL5, SYNGR2, C10orf88, CROT, CTSV, SERGEF, TEDC1, COMMD4, GRIP2, FGF13, NUDT2, MSI2, ZNF638, RNF146, TEAD3, CSKMT, IFITM10, PLPP1, TMSB15C, ZC3H14, SLC25A23, PPHLN1, FKBP1B, SUGCT, ARHGAP23, MYMK, SVIL, CALD1, CDC16, PMS1, LIMS1, CREBZF, LYPD6B, TYW1, SSR1, EHBP1L1, MYH4, PRKD1, PIH1D2, TSPAN14, NECAP2, GNB4, NOL4L, POMT2, HMG20A, ZNF480, CCDC88C, NTM, CCNY, NACA, LTK, CDKL3, ANKS6, SLC38A5, LMOD2, EMC10, BBS4, AMPD3, DDX19B, ABCF3, ZNF761, NFASC, ADARB1, COL13A1, CCNL1, DLX1, CDS2, TLN1, ALG14, LAMTOR5, CCS, ESPL1, PARP3, RGS12, MAST2, ZNF106, CNOT6L, SEC24C, CDC14B, CHID1, KIF18B, ASAP1, UQCC4, JMJD6, CTNNBIP1, CCNC, CYSTM1, TCEAL7, FXYD5, FSTL1, SARNP, VPS37A, DPH7, CCND3, GYG2, NDUFV3, TMEM134, PLIN2, ARSG, ZNHIT3, MORN1, SNPH, SPTLC1, GUK1, TKT, TBKBP1, C1orf54, SEPTIN8, EFHC1, FGGY, JAGN1, ZBTB25, SEPTIN11, FER, ZNF451, SPTAN1, GEMIN8, RASGRF1, MYL3, IMPDH1, ACTR2, RBFOX1, ARFGAP1, LRP5, DGKA, TMEFF2, MYH2, AOPEP, SREK1IP1, ARFIP1, ENSA, ZNF552, FGD4, MTPAP, SNRK, APLP2, DCAF10, TBC1D8, MAPK15, SEMA3B, ENO3, TRIM66, GTF3A, CCNL2, TSPAN4, RTN3, RPS14, FHOD3, DCN, MEF2C, GSE1, JRK, DLG1, LUC7L3, CFLAR, TMEM38A, EPC2, KIFAP3, ZNF675, ROCK2, RAB28, ARHGAP39, SWI5, NAF1, CBS, PAXBP1, CAMSAP1, STIM1, PSEN2, SORBS1, RFC5, CCBE1, RPH3AL, PAPOLA, ADAMTS14, SLC25A3, MASTL, PKIG, RPS6KL1, PRSS53, ZNF235, SCARB1, SMIM5, GLDC, JAK1, MYO1B, LDB3, SH3YL1, SAT1, ZNF91, CLSPN, SPIN2B, XPA, ADIPOR1, CENPO, CPED1, RCE1, CAMTA2, NUP88, ZC3H4, RIN2, NUDT16L1, RILPL1, KRT5, GAPVD1, MED14, LAMA2, TPRA1, OFD1, RANBP1, PCID2, PKIA, FBXW7, NEGR1, EAF2, IRF2, C5orf63, CAMK2B, MOK, CIZ1, SLC12A7, MYF6, NAIF1, SLC16A4, SMG6, AAK1, HDAC8, SOCS7, TUBA8, TMEM18, ENTREP3, PPP1R14B, CD34, RPP30, KATNBL1, CNNM4, CMC1, DTWD1, HOXC4, ARHGAP26, SH3PXD2A, ZNF84, TSEN34, BIN1, CARD8, FOXD1, ACOT9, USP15, PTTG1, ZNF568, DIO2, EXOC3L1, SH2D6, RPL10, PRIMPOL, SNAP23, CFAP68, TMEM177, ARHGEF40, PIBF1, DNAJA3, PIK3C2B, MYO18A, KCNMA1, UNG, CEP44, COBL, SHISA5, REEP1, BRIX1, FLCN, BIRC5, SDHAF4, CCDC102B, C1orf105, NPNT, AHRR, NFIX, FOXO3B, SLC39A4, ZNF267, EPHA2, SEPTIN4, SLC8A3, CLNS1A, MORF4L2, AK5, SVIP, DNAJC13, ZNF184, COQ8A, MIB2, YEATS2, MLLT3, NDUFA10, S100A1, CARD10, UBE3D, PNPLA7, MMAB, KCTD17, DOCK9, ANKRD13C, PGF, ZMYND8, GUCY1B1, TNNI2, DNAJC21, CAD, SNX18, WFDC3, PVR, ARG2, ANK2, IWS1, RBM23, ZNF93, ATG16L1, PPP1R3F, POLA1, CCAR2, XRCC4, SH3D19, POLR2A, LRCH1, BRD8, CREM, TLN2, LARP6, ADGRE2, LRRFIP2, WDR27, ARHGAP10, PIERCE1, XG, NFX1, CCDC88A, IQGAP1, PIPOX, PLAC1, ARL6IP6, BORCS5, RBM39, PCMT1, PPM1A, EXOC4, RIMOC1, TMEM126B, ZFAT, HYI, MACROH2A1, ANK1, CDCA3, TFDP2, KCNQ4, KIF3A, WDR70, CHCHD6, TNK2, AFMID, ASPH, S100A5, KATNAL2, ORC3, BRF1, ZNF880, BMERB1, IL34, BRPF1, CERT1, GPD2, NAAA, EML1, ITGB6, PALM, TUBA1C, HEATR1, CDC42SE2, CRBN, CCDC18, SMC1A, FBXL5, TMEM201, PSMC3IP, RAD51, ADAMTS6, CD46, NCAPG2, ENOSF1, ENC1, NDRG4, PPIP5K1, NECTIN2, CDCA5, FBXO25, RERE, SSBP3, PLAUR, UROS, CLCN5, EPN1, VPS45, ZNF41, RABGAP1L, STK32C, PDXK, ACTG1, PLPP5, BDNF, MED31, KIF20B, BCAS1, FRMD3, DCAF7, MYO7A, ZNF778, CENPS, RAD9A, AGPAT5, ATG16L2, INTS6L, ALKBH2, ANAPC16, MARCHF1, AP1S2, SERBP1, ZFP62, HDAC4, YME1L1, HSD11B1L, SERINC2, UBR3, AGFG1, KLF13, DCLK2, MSRA, HOXC6, CD68, LOC124902694, RBM24, DUT, HOXC10, CDYL, GTPBP3, RAB5B, RPL3L, SGCG, SMARCA2, LIMK2, CFDP1, AGT, FOXM1, BAIAP2, NHLRC3, H2AX, MMADHC, ZBTB18, C15orf40, RUNX2, TENT2, RPP40, OSBPL1A, MARK3, EVI5L, C11orf24, PDE4D, DPM2, MITD1, MFGE8, CCPG1, BORCS8, HACD1, PARP8, CHMP2A, GALK2, SHF, SOX8, HEXIM2, PDLIM5, NTHL1, CARM1, MAP3K7CL, B9D2, SCLT1, EXOC6, CTBP2, TFPI, PRKAG2, CENPU, ENAH, ACOT11, STARD10, TBC1D2, PLPP7, VRK1, SCAMP4, DMC1, SFI1, FAM120C, BICD1, MYCBP, AP1B1, TMEM42, ZNF431, NDUFAF1, FAM161B, PRMT2, WSB2, FANCD2, TMEM158, OSCP1, AKAP13, NR4A1, MUSK, STIM2, CDK2AP1, PCYOX1L, ZNF511, TNS3, PKMYT1, TSPAN9, PPP6C, KIRREL3, HP1BP3, CHIT1, RWDD2B, MTHFD1L, LMF1, SLX9, SACS, SLC9A4, BCKDHB, DOCK7, MGLL, CISD3, S100A2, PLAT, OCEL1, BCAR3, PIR, NSDHL, RNF130, STK10, STX2, AP2M1, EMP2, CHAC1, TRMO, POLA2, CERS6, SNX9, BBS9, NEXN, CFL2, ZNF646, RNF7, SEPTIN6, METTL26, CFH, COQ4, CHAMP1, ILF2, APOE, USP25, MOCS1, PON2, SRA1, CNRIP1, PTGER2, TSPAN18, SH3BGR, CEPT1, FRMD6, TLE3, THEM4, GIPC2, CAMKMT, NKTR, STON1, MYH1, GET4, CLYBL, DRC10, ANKS1A, ZNF207, BLOC1S1, MAPK10, KIF22, DAZAP1, ANXA7, WDR62, SLC25A29, EPC1, SON, ASCC2, KRABD5, CORO6, PSMB10, EFR3A, MOSPD3, CALM2, NABP1, SCAF11, B3GNT5, FRMD4B, PXN, PLEKHB2, PRR5, MANEA, ZNF302, CTDSPL, CCDC77, CLCF1, SLC44A1, PLK3, GOLGA3, ATP6V1H, TRIM55, SNX8, YBEY, SLMAP, ZFP90, ZNF140, SPRY2, CYBRD1, PEX1, PCNT, ACSL1, SIPA1L3, ATPAF1, TPM2, PAAF1, TMEM45A, SLC9D1, CMTM7, PCNA, EYA3, FAM50B, DBN1, INCENP, PPFIBP2, DMAC2L, LIN54, KDM6A, POGZ, USP16, C4orf33, ADD3, BAIAP2L1, NADK2, POMGNT2, ST6GALNAC4, SPRED2, OBSL1, TSTD1, CNIH3, IL21R, MICALL1, ZNF789, HMCES, TMEM182, TPM3, ACYP1, ADGRL1, SRC, SYNE1, TEX264, RHBDL1, SDR39U1, MED26, SEH1L, KLF3, FADS2, ARNT2, HMGA1, GDPD5, PPP1CB, AGL, MLH1, APOL3, FNBP1, NMT2, ITPRID2, HERC1, SGO2, LRRC39, TIAM2, TMCC1, MTCH2, VWA5A, SLC19A1, FOXP1, TSFM, MYH7, GTF2H4, FMNL1, ZNF682, PSMD9, MINK1, LRIF1, ZC3H3, CSRP3, UTP23, SRSF7, TPM1, NMNAT1, DNAJB12, USP13, MLF1, LSM7, CRMP1, RASGRP3, MKNK1, NCAM1, COX16, MIF4GD, YWHAE, NSRP1, TMEM63B, ZEB2, RTN4, SCLY, EXD3, GATD3, CMC4, RIF1, INPPL1, NAALADL2, C1D, CHI3L1, PRKN, SHANK2, RBM3, TLE1, WNT5B, RBBP4, PRRT4, ABI2, HNRNPA2B1, BCL2L12, CNEP1R1, URB1, PLXND1, NDUFAF8, OAZ3, ZNF146, IKBIP, CYRIB, TOMM5, TSPAN7, ZNF420, HJV, MYL12A, MYOM2, TRIM41, GTSE1, LPAR4, PPP2R3B, ZHX3, DDX11, KHSRP, USP39, SMARCD1, SLC37A4, PLPPR2, DICER1, MRPL35, UQCRH, STT3A, ZFC3H1, EIF5, PITRM1, PKDCC, HIRIP3, HSF2BP, SEC61A2, DTX2, MRPL21, POLD2, ZNF276, SLC2A5, EVC2, RPL22L1, CDKN2D, CCL26, ENO1, ZSCAN12, JOSD2, HSPG2, PTH1R, SEC61G, CDK15, DDR1, MAPK8IP3, ZMAT3, METTL6, PSKH1, CEP170B, CHRNA1, PRRG1, ZNF326, NOP56, DDOST, N4BP2L2, RFT1

Column: 41598_2025_16523_MOESM6_ESM.xlsx-Sheet7_DTU_0-3-Gene_name
Genes (1062): BTN2A1, TEAD3, TMEM158, TLE3, FSTL1, TMEM38A, IGSF23, FKBP1B, SSR1, RCE1, RPL3L, PRKD1, ZNF101, EMC10, KCTD2, ZSCAN12, TRIM16, CTSV, SPRED2, SERGEF, AFMID, SLC37A4, EPN1, ZNF207, PARP3, KCNQ4, SH3D19, RERE, MUSK, MAGI1, LIMK2, ACTG1, ADGRL1, LYPD6B, MVD, ESPL1, MED31, PIDD1, ACOT2, NDRG3, ETS1, ATM, GUK1, MYO7A, NCOR2, DOCK7, GET4, ATP1B1, NCAPG2, ZHX3, PSEN2, JAGN1, SLC8A3, SEPTIN8, AFF1, NDUFAF8, TRPM4, SERBP1, POMT2, PKIG, MAST4, DPH7, EMP2, TSPAN7, CENPO, ARNT2, TBC1D2, FAM131B, NPIPA9, TTLL5, POMGNT2, SVIP, NPIPA7, SLC44A1, MIF4GD, DAZAP1, HCFC1R1, IWS1, ZNF680, TRIM66, PIF1, AGFG1, CCS, ARFGAP1, MARK3, CEPT1, MSANTD3, WDR27, STARD10, CDCA5, LUC7L3, ADIPOR1, TMEM134, DIO2, NFASC, CHCHD6, XPA, HYI, SARNP, CHIT1, FAM50B, SCAMP4, STK10, BRPF1, LMOD2, FNBP1, ARFIP1, TSPAN4, CD68, CAD, SDR39U1, USP28, CLSPN, CMC4, SLC12A7, SRC, TKT, PLXND1, PLPP1, LAMA2, MYH7, ASPH, WASHC2C, SLC9D1, SFI1, APOE, IKBKB, TMEM201, BORCS5, TLN1, LIG1, GCDH, H2AC6, TPM3, BAIAP2, ALG14, AAK1, CHAC1, KATNBL1, JRK, PLK3, PLPP5, KIF22, MTCH2, PRRG1, CALM2, SMARCD1, MYPN, SPRY2, AP2M1, CHMP2A, STAU2, AGT, RNF146, SWI5, TAOK3, CAMKMT, DDI2, EPC2, ENO1, LYSMD4, CHAMP1, DNAJA3, POGZ, CNIH3, BCAR3, OBSL1, PARP8, LRRC39, CHID1, NACA, IQGAP1, NHERF2, SNX8, RBM39, MYH1, UTP23, ADAMTS6, RTN3, PKIA, ZNF91, C1D, KIF18B, TEDC1, FBXW7, AUTS2, TNNC1, ZNF431, CPED1, SLX9, POLR1H, CHRNA1, TYK2, MED26, RWDD3, MACROH2A1, TSPAN14, CHN1, ACTR2, MYL5, AHRR, MICOS13, ZNF106, GSE1, ZEB2, MYO1B, MORF4L2, INPPL1, PDE4D, NAF1, SAT1, MRPL42, PCNT, CDC14B, FGD4, MYH4, GTF2H4, FRMD3, KHSRP, DRAP1, PON2, IL21R, B4GALT2, PRKAG2, DUSP12, RPP30, PPP1CB, DTX2, MEGF6, DVL3, NEDD4, CYRIB, SEC61G, EIF5, VRK1, WSB2, MOSPD3, PGPEP1, SCAF11, ERCC1, DGKA, MLIP, TNFSF4, DRC10, EHBP1L1, REEP1, SORBS1, ENSA, CROT, OSBPL1A, TMEM42, DNAJC13, ZNF691, SLC25A3, ZNF41, MTPAP, CLCN5, TXNL1, BCAS1, KRABD5, CFH, MCOLN1, AP1B1, PNPLA7, HNRNPA2B1, PKMYT1, CCDC18, PIK3C2B, NAAA, ZNF552, PLAC8, MAP3K5, RUNX2, AGPAT5, DDOST, RNF130, HOXC4, ZBTB25, CCPG1, DMC1, AFAP1L1, KIDINS220, IMPDH1, CERS5, DICER1, DNAJB6, ZBTB18, CNNM3, PIPOX, YWHAE, SCLT1, DDR1, RPS6KL1, CDK5RAP2, GLDC, AKAP13, FANCD2, ADD3, SOX8, COX16, VPS45, ORC3, GBP3, MORN1, ZSCAN9, FOXM1, AK6, MCF2L, ENC1, DHRS7B, ANKRD13C, ZNF276, SEPTIN6, HEATR1, FAM120C, YBEY, SEC61A2, H2AX, DPF3, AGAP3, H3C6, ANO6, MICAL3, CRYAB, URB1, DNAJC21, MYH2, GUCY1B1, CCSER2, BDNF, MFGE8, RPP40, CD34, VPS53, RPH3AL, GEMIN8, AP2A1, GGT5, CFAP68, ENTREP3, S100A2, ANK2, SIPA1L2, GTSE1, PRSS53, ANK1, HOXC10, MRPL21, PSMB10, THEM4, TMEM63B, PPM1N, CDK2AP2, STON1, ZNF451, CSRNP2, WDR70, NKTR, STX2, CDS2, SMC6, LTK, SMIM5, ZNF761, TMLHE, CARD10, TPRA1, DOCK9, IDH3G, ACOT11, CASZ1, AOPEP, FAM161B, KIFAP3, NUP93, C11orf24, BRF1, PAAF1, EML1, CYSTM1, SLC9A4, RBM3, ASAP3, NUDT16L1, COASY, MNS1, CCND3, LRIF1, BMERB1, DCAF10, LAMTOR5, MPI, ZGPAT, IRF2, HSF2BP, TPM2, TUBA8, NDUFAF1, NECAP2, UBL5, SDHAF4, NFATC1, USP15, ADPRHL1, TSPAN9, MLH1, TSTD1, MEF2C, TMEM126A, CENPU, PSMD9, CERT1, IFITM10, SLC38A5, ARHGAP10, MSRA, BRIX1, NAIF1, TRMO, RFC5, MMAB, NPEPL1, SLC25A29, COL25A1, USP25, ZFAT, COLQ, DDX11, SNX18, CORO6, EXOC4, GET1, CSDC2, THY1, ANKS3, EPC1, CD46, ZNF646, TRAK1, ZNF138, LRRFIP2, MARCHF1, TPM1, PLAU, ZNF789, AZIN2, ADAMTS14, NR4A1, CTDSPL, SVIL, RBFOX1, PCMT1, TMEM18, MTHFSD, GYG2, PLEC, PAPOLA, CDKN2C, FBXO25, MRPL35, CENPS, CFDP1, DLGAP4, ERV3-1, PLEKHB2, PRRT4, LPAR4, PTS, HMG20A, MTHFD1L, BORCS8, CDYL, PHF19, PSMB8, SEMA3B, FADS2, CDC16, APLP2, ADGRE2, TSFM, GTF3A, PLAT, SMARCA2, ARSG, GPD2, EXOC3L1, CHI3L1, PXN, ARHGEF40, ARHGAP23, FLCN, UQCC4, UNG, ILF2, NHLRC3, CTNNBIP1, EYA3, DUT, RABGAP1L, LRP8, RGS12, TRIM55, EAF2, FOXO3B, RABEPK, SSBP3, LRCH1, PRKAR1A, CCDC102B, ALKBH1, FHOD3, TEAD2, FRMD4A, CEP170B, WSB1, TOMM5, ZNF140, OTOG, NOP56, HOXC6, TFDP2, TBC1D8, ANKRD13D, ANKS6, TMPO, PKDCC, CMC1, SRA1, WNT10A, CNOT6L, CDK2AP1, SLC16A4, GAPVD1, N4BP2L2, KIF20B, MMADHC, CDC42SE2, NTAN1, NTM, SLC25A10, NAV3, APPL1, TERF1, USP2, TMEM182, KLF13, WNT5B, SYNPO, PPP1R14B, SNRK, SIRT3, HERC1, ST6GALNAC4, PRKN, GON4L, FOXP1, LARP6, CDA, VAC14, DDX19B, MIB2, METTL26, NOL4L, BRD8, TRMT13, ZNF511, MAPK10, PRIMPOL, FRMD4B, MYMK, PRMT2, KCNMA1, PCBP4, NEXN, PITRM1, TMEFF2, MAPK15, HMGN3, CSGALNACT2, HUS1, GDPD5, NUDT2, ANAPC16, MRPL2, C4orf33, SLC2A5, HEXIM2, BIRC5, USP39, CTSH, CDCA3, IL34, MITD1, RILPL1, MYO18A, SHF, SIPA1L3, INPP4A, ABI2, TUBA1C, RFT1, PTTG1, RBM4B, B3GNT5, AGL, TYW1, PPIP5K1, SNX9, C15orf40, MYF6, CDKL3, CEP44, HPCAL1, HAGH, LRP5, EVC2, RPL10, RAD51, EXOC6, NTHL1, TMEM245, PPP1R3F, SKA2, LIN54, CRMP1, LDB3, TDRKH, ACYP1, AP1S2, TFPI, NADK2, RAB5B, CCDC88A, MGLL, SH3PXD2A, RTN4, MYL2, PEX2, MLLT3, ATP1B4, JMJD6, ZNF420, INTS6L, CTBP2, ASCC2, KIF3A, TNNI2, PIGC, ZNF675, MICALL1, POLR2A, SH2D6, PCYOX1L, GRIP2, SREK1IP1, BCLAF1, CCNO, KCTD17, SOCS7, TENT2, BIN1, PPP6C, ZNHIT3, TFAM, SEC14L1, ZNF146, RIN2, PNPLA6, NDUFA10, SUGCT, HP1BP3, RAD9A, JAZF1, SNAP23, ARG2, LMF1, CFL2, ZNF93, PIR, SEH1L, DENND1A, DCAF15, NDUFV3, PLPP7, AK5, ENAH, MAP3K7, MSI2, NMT2, H2BC11, SON, ACOT9, HACD1, RIBC1, STIM1, FGF13, MYL3, CMTM7, MYCL, CNEP1R1, ZNF638, METTL6, TYRO3, GATD3, MANEA, POLD2, PRR5, ARL6IP6, N4BP3, SLCO3A1, PPHLN1, SLC39A4, LRP4, RBM10, IKBIP, UQCRH, ZNF267, SGCG, NDRG2, MOCS1, ARHGAP39, SLC25A37, ENO3, DMAC2L, ZNF517, PPARD, ASAP1, ATG16L1, EVI5L, SLC25A23, USP16, CRBN, INCENP, YME1L1, RBM23, MYO5A, GBF1, DST, TLN2, CDKN2D, GIPC2, TAF12, C5orf63, RANBP1, MATCAP1, NABP1, ZNF235, CD81, MYOM2, DCN, ZFP62, P4HA3, TBKBP1, RIPOR2, PLAC1, ZFC3H1, GALK2, GOLGA3, FMNL1, NPNT, NSDHL, IP6K2, SIRT2, NXF1, FRMD6, SACS, RBM24, DNAJB12, PLPPR2, USP13, RAD1, RIMOC1, ZNF480, PACSIN2, PLIN2, RBBP4, EPHA2, SYNE1, SLC49A3, COQ8A, COL13A1, MGST2, CSKMT, PMS1, SH3YL1, CCDC88C, CDK15, TSEN34, DLG1, PLAUR, ZNF615, PVR, POU5F1, KDM6A, ZMAT3, CEP70, OFD1, PTGER2, ANKS1A, TNK2, CCBE1, ATP1B3, ZMYND8, ARHGAP26, SHANK2, PAXBP1, ZNF184, TRIM41, SLMAP, CASK, CLYBL, SERINC2, ZNF302, SIDT2, B9D2, BLOC1S1, PPA2, HIRIP3, RPS14, CRTAP, ATP6V1H, ATAT1, DTWD1, PALM, ZNF568, CCNL1, TMEM126B, SCLY, DOCK6, HDAC8, ZFP90, RPL22L1, CLDND2, ITGB1BP2, FBXL5, SMG6, LIMS1, SEPTIN4, CCNY, PPM1A, NEK1, VCL, NMNAT1, ALKBH2, MASTL, ITGB6, MED14, CIZ1, HJV, PIERCE1, NECTIN2, FGGY, PPFIBP2, BAIAP2L1, COMMD4, BAHCC1, UMPS, ZC3H14, REPIN1, DUSP28, TEX264, C10orf88, BBS9, NCAM1, CREBZF, CAMK2B, SRSF7, LSM7, C1QBP, APOL3, KNOP1, NEGR1, BCL2L12, KLF3, PCID2, POLA1, CARD8, TMSB15B, VWA5A, CNNM4, HDAC9, CREM, YEATS2, BICD1, NSRP1, SPEG, FER, SNPH, ZNF682, TTC7B, MARK4, STK32C, ZNF84, NFX1, ENOSF1, WDR62, NEK4, ZNF326, SPTAN1, NDRG4, JOSD2, RHBDF1, CLCF1, ADARB1, TMEM177, ATP11A, PTH1R, PLP2, TMCC1, CCNC, MAP3K7CL, BCKDHB, IPO9, AMPD3, HMCES, SPTLC1, EFHC1, HMGA1, PODXL, ACSL1, DCLK2, VPS37A, NFIX, CFLAR, PXYLP1, TLE1, GTPBP3, PCNA, PIBF1, FBXO5, TSPAN18, PEX1, TIAM2, HSD11B1L, UBR3, SYNGR2, CCDC77, TNS3, DBN1, EXD3, HSPG2, ANXA7, C1orf54, ZNF778, RWDD2B, IFRD1, PLXDC1, TSEN2, COBL, WBP1, CCL26, CERS6, MRE11, CNRIP1, DPM2, CLNS1A, GLIPR1, CAMSAP1, TMEM45A, PPP2R3B, ABCF3, BBS4, EFR3A, FOXD1, CARM1, OAZ3, FGFR4, MINK1, DLX1, BOD1L1, MAST2, GNB4, RASGRP3, MICAL1, PGF, HMMR, KIRREL3, CAMTA2, HDAC4, SMC1A, CSRP3, S100A5, NUP88, PDLIM5, MTHFR, SGO2, ROCK2, KRT5, MKNK1, ITPRID2, FXYD5, PSMC3IP, RNF7, RSF1, IFT38, SH3BGR, OCEL1, NAALADL2, NT5C2, SEC24C, PDXK, STT3A, DCAF7, POLA2, S100A1, PSKH1, TCEAL7, ST8SIA2, OSCP1, KATNAL2, BFAR, CDC42, ZNF880, SPIN2B, ZC3H4, CALD1, TMED2, C1orf105, XG, CCAR2, CSTF2, CCNL2, ATG16L2, ZNF419, RIMKLB, CBS, SEPTIN11, SLC27A1, MYL12A, COQ4, MYCBP, WFDC3, ZDHHC16, SCARB1, CCDC66, UROS, POPDC2, TUFT1, SLC19A1, UBE3D, PTPA, ZC3H3, MAPK8IP3, ZNF738, BNC2, CYBRD1, RIF1, XRCC4, TBC1D31, MOK, ATPAF1, MLF1, SHISA5, PIH1D2, RASGRF1, STIM2, CISD3, C12orf76, RHBDL1, PACC1, JAK1, RAB28

Column: 41598_2025_16523_MOESM6_ESM.xlsx-Sheet13_UpDown_Isoform__RNA-associated_gene
Genes (1314): SLC29A1, FOSL2, TRMT112, ARPC4, FADS3, CHST12, GTF2H2C, PSMB2, DDB1, UFD1, NSD2, ATXN2, DUS2, RPS7, ASPSCR1, RPL10A, CHRNA1, TGFB1I1, MALSU1, LMNA, WLS, APEX1, TRABD, PRSS53, STX4, NOP16, DAP, RNF181, PDCD2, MTMR14, ZFYVE21, NUDT14, COG2, TOB2, PPP1R35, STAU1, METTL5, PRDM2, RPS27A, GAMT, ANAPC2, CTNND1, U2AF1, PEX11G, HCFC1, RCC1, HYPK, GPC1, RPS21, VASP, HCFC1R1, DES, CLUH, UTP4, CHPF2, BCKDK, RPL23A, AURKAIP1, EMP2, RAB11FIP3, JOSD2, FCGRT, HMCES, EIF4A2, STK39, EHD4, RPL18A, SZRD1, NFRKB, CCNQ, TNNT2, RAD23A, AARSD1, TCEAL3, ZFP36, PFKFB3, BCL7B, MCL1, DHX37, MRPL54, DPH2, TIGD5, CDV3, BOK, CHRNB1, KDELR1, BACE2, PCID2, GRK4, PDCD2L, RPL3, RBM8A, DDOST, DHCR7, FMNL1, CRELD2, NOP2, THAP11, CFDP1, TNFAIP2, DLG4, PSMA7, MRM1, PRDX1, NAA10, SELENOH, PCGF1, PRDX3, ALDOA, NEDD8, TGIF1, PUF60, FAM53C, MYL4, INAFM2, NSUN4, AP3D1, RRP36, PSME1, PES1, ABCC10, PRR5, LRRC4, NACC1, COASY, ERVK3-1, EEF1AKMT4, HLA-A, PIGT, GADD45G, BCAR1, MVK, DBN1, CLIC3, HOXB2, FLVCR2, FAM117A, KCTD5, CFAP157, DNAJC5, AKAP17A, PIGL, LRCH4, DAXX, TXNRD3, NIBAN2, PGAP3, RBBP4, SCO1, CCDC43, ABHD14A, TMEM35B, ISG20L2, MYL6, ATG101, SRRT, GGCX, NAPRT, EIF3CL, ARHGEF1, ASPHD1, ZFAND6, UBA52, HNRNPA0, OTUD1, RCL1, DRAP1, RASSF7, CDK2AP2, RRP8, MRPL27, HERPUD1, ACTG1, TNK2, FUOM, SSR4, SCLY, EVC2, ENDOD1, MGRN1, SSNA1, ITGA3, STYXL2, GNAI2, HLA-E, DGUOK, DNAJA3, PIEZO1, ANKS3, WDR46, S100A4, RPS16, PSMB4, ATP5F1D, PHKG2, TERF2, ASAP3, ACAP1, IGFBP6, HEXIM1, TBC1D3E, SCRN2, SRF, SLX9, HTRA3, CAPG, SAMD4B, C1QTNF5, AMOTL2, L1CAM, SYP, PGD, WRAP73, LRRC14, FGFR1, PARP6, HSPA8, TOMM22, RRS1, CIRBP, THTPA, PRKD1, STAT6, SKIC8, FBXW4, USF1, FITM1, RPL36, IDH2, DCN, COL1A2, ZNF865, LSP1, MLF2, PSMB1, ATRAID, PECR, JAGN1, RPL27A, P4HB, RBM42, PSMB6, RPLP2, IKBKG, CCDC12, TMBIM1, MYMX, EIF4E2, WBP1, PITX3, NSMCE1, UQCR11, FLNA, ENTPD4, EIF6, MAPK9, CBX6, SDF2L1, TMEM45B, GYS1, MARK3, KCNB1, GSTP1, MGAT1, RPS10, RRP7A, HYOU1, ZBTB9, ARFIP2, RPL19, MICOS13, RNPS1, TIMM8A, NME2, SRSF8, ZNF77, THBD, ARHGEF10, HABP4, TRMU, TTYH2, TOMM40, URM1, TRIM16, MPV17L2, VMA12, SPOUT1, TSPO, TWNK, NGFR, ATG4D, MARCHF9, NCKIPSD, ZNF691, FBXL12, CFL2, STIP1, ZNFX1, SPTLC1, TMEM14B, MEF2D, CHKB, PUS1, HSF2BP, ABCF2, CLPP, NFASC, TUBGCP2, GAR1, PSMA3, HLA-B, STXBP1, AKT1, CTIF, PRR14, TULP3, MYCL, COQ6, ATP5MC1, SUGP1, SPSB2, SPATA21, CC2D2A, HIKESHI, PPIB, BCL2L2-PABPN1, RND2, TBC1D2B, MOB3A, RPL9, VPS26C, CDC14B, GPI, DOLK, FDFT1, NFIC, WNT9A, NAGLU, TMEM222, PLD3, ADORA1, DYNLT2B, RTF2, FAAP20, DBP, SDHC, ABCD4, ATXN7L3, FAM156A, MED15, LZTS3, DYNC2I2, CST6, ALPL, CD82, TRMT2A, GPR153, CNKSR3, TUBB2A, PRMT1, LARGE1, RPL34, NUBP1, TPD52L2, BFAR, IDNK, SCD5, RAB11FIP5, TMEM259, SSU72, QARS1, ALKBH4, TRMT44, SLC10A3, TMEM208, YJU2, ORMDL2, FMC1, ATP1A1, UBXN1, ZNF428, PMPCA, PCBP4, CCL26, NBDY, MRPL24, BCS1L, UBN1, TLE3, RPL24, LOC102724159, MRPL2, LSM7, ST6GALNAC4, SERPING1, ZNF263, TLCD1, RAB34, NDUFB8, SPHK2, DIPK2A, THAP3, PPM1F, TRAF4, FGFR4, KLHL29, KCTD2, ANKRD44, OVCA2, RPS17, CREB3L1, GLIPR2, CFL1, GANAB, TRAPPC1, PSMB10, SH3BGRL3, MANF, TNIP1, HDDC2, UPP1, CCDC51, XPNPEP1, COPS7A, SERF2, ATP5F1B, DPM2, GPN3, PSEN2, ARHGEF18, THAP7, TST, PGGHG, ERAL1, YWHAE, LMF1, C8orf33, URB2, BLCAP, LAMTOR2, MRAS, DAPK3, SPG7, PACS2, CHD3, VHL, GIPC1, ZNF785, RBCK1, AACS, MAP3K7CL, CXXC1, EFNB1, ENTREP3, IRF1, RHOG, SYDE1, C1QTNF6, NDUFAF3, VAMP5, NCKAP5L, USP22, MRPL17, COMMD5, CRYAB, CLASRP, ATP5PD, DALRD3, PEA15, MAP7D1, LYPLA2, EOLA1, NECTIN2, IVD, TNFRSF12A, IKBKE, RPUSD4, CCN1, TMEM186, CD151, NDUFB11, ROMO1, HSCB, TUBA1A, TMEM14C, RARG, COL6A1, SLC26A11, HM13, LIX1L, CORO7, CDC37, DTX2, RPL6, CLK2, DNASE1L1, NNMT, CSNK2A2, STK11, DOHH, SLC22A4, TTLL12, ATP5MF, CORO1B, IGSF8, AIMP2, ERCC1, RPS9, NPM3, MGST1, HSD17B10, ANKRD1, MRPL43, CDC123, EIF5AL1, ACAT2, PCYOX1L, DDRGK1, SLC35B1, OAZ2, S100A2, PPFIA3, CASKIN2, EFEMP2, TBL3, GPX4, ARHGDIA, TRPM4, SERTAD1, BIN1, CTNS, RACK1, NDUFS6, HADH, MYO1C, NDST1, NUP93, SARM1, TEX264, CCDC9, AHDC1, FBXO32, APP, AOPEP, SAP30BP, GTPBP6, SFRP5, SNN, SH3GL1, RPS15A, DOK7, SSBP3, STX1B, SLC7A7, ARPC1B, CD34, DHRS4, PGS1, PPRC1, NSDHL, ELF4, ZNF513, BMP4, SLC25A29, ATP6V1F, LETMD1, CAV3, PLSCR3, MYADM, MRRF, DUSP4, SETMAR, HEYL, CDK5RAP3, PRPS1, TP53I3, TSSC4, ZNHIT2, ALG13, PQBP1, IBA57, RPS26, GNB1L, TSPAN9, CDKN1C, C1R, CUTA, MYL10, GCC1, DPH1, SRSF9, NUBP2, UCK2, CDK2AP1, POLR1C, CST3, CAVIN1, RPS19BP1, TBC1D10A, SLC27A5, AKR1B1, NDUFB2, OS9, CYP27A1, HCCS, TMEM134, EMP3, RPL29, MRPS18B, SERINC2, CTSD, SIRT7, CCAR2, TPST1, MYD88, MRPL40, HDAC3, KDELR2, RHOC, TCOF1, NDUFS3, BRMS1, ITPA, TCF25, LRP5, UBE2Q1, POM121, MED27, PSMD13, CCDC97, COMT, POLD2, MAP3K14, ZNF576, GRHPR, TBC1D10B, IL17RA, STOML1, NPIPA9, LGMN, DGCR2, NUDT16L1, SELENON, GPX3, FLAD1, RNF216, PCDHGB2, EXOSC3, NHERF1, YIPF3, MCTS2, DCAF8, KRT7, DYRK2, PIGO, PEX16, UPRT, TBC1D9B, MIDEAS, RPL35, WIPI2, ACTB, NUDC, MDH2, BANP, KXD1, TBL2, KCTD10, CLTB, PSMB5, PPP1R14B, PDLIM7, RBM3, ARL6IP5, CEP164, MYL12A, KHSRP, SEPTIN9, RPL8, PIN1, THRA, CA11, PPARD, CES2, HSPA5, RPL10, POLR1G, LTBR, THSD1, TSPYL2, PHYKPL, ARL6IP4, ARMC7, DNAJC17, MAPKAPK2, POLR3D, WDR5, CRTAP, CACYBP, LOC102724428, ABI1, FARSA, CPNE1, SHB, ZYX, PIM1, ABT1, ZNF106, IRX3, RPL26, BAZ2A, ADPRM, RPL13, UBA1, CUEDC2, GDI1, SIPA1L3, THOP1, MRPL58, ARHGAP23, DERL2, COMMD1, FERMT2, RPS19, MTERF4, PVR, TRDMT1, TMUB1, RTN2, LHPP, TIMM17A, SIRT2, TMEM158, TTLL5, HINT1, TRAPPC5, SIK1, MOB3C, EHD1, DYNLL2, ITM2C, SLC5A6, SYTL2, DBNL, SHISA9, FBXO10, TPM2, GSTK1, PPFIA4, EBP, TEDC1, DDX41, ZNF747, TMEM141, TRAPPC6A, REEP6, UTP11, STING1, MTX1, EVI5L, MXRA7, DOT1L, RPL14, MPND, FAM222B, GFRA1, APH1A, PIGS, BLOC1S4, SMARCD3, DOK1, SGCA, CHMP7, NUP62, TMEM109, TMEM178A, RPGRIP1L, ABHD8, EIF4H, ZMAT5, SETD7, ECHS1, MLST8, GBA2, DPF3, RDH5, KIAA1755, TMEM234, ZNF787, TMBIM6, SH2B1, SERPINF1, MTCH1, ARL4A, PSMB8, RUNX1, G6PC3, HOXC10, ANKLE2, P2RX6, ARHGEF10L, GUK1, BMF, UCP3, DYNC1H1, FTH1, RNF167, WDR55, RSU1, FAM156B, TMEM120A, FKBP10, XPA, RTL8B, EIF3G, COPA, NRSN2, PLAC9, MDP1, PLIN3, TEAD3, HNRNPC, PSMC3, LZTS2, MAP3K12, TIMP1, TUFM, IGF2, SLC12A7, RPL7A, PCBP1, DELE1, ZNF783, ZNF511, TAX1BP3, CCNL2, TRIM4, IGF2BP1, GCAT, POR, SOCS3, HACL2, PSENEN, SNX1, UBOX5, B3GALT6, SELENOK, FANCE, COL12A1, ZNF138, ELOVL6, MRTO4, NKRF, SMIM7, MRPL16, CASP9, F11R, ATN1, PRR3, RASSF4, ZCCHC3, SHD, ANAPC11, KRTCAP2, BAG3, HIP1, KIFC3, CKB, FKBP2, RAPSN, PTGER2, DDAH2, MRPS2, MRPL30, JMJD6, PCIF1, TBC1D2, PPP1R18, C11orf16, FAM50A, CDK5, TPPP3, HS6ST1, NME1, SRSF4, AP1M2, TARDBP, ACTN4, PAMR1, DLL1, GNAS, YIF1B, STAM, EIF3I, SYCE1L, UBE2I, SUN2, RNF25, ARRB2, PYCR2, JSRP1, CDH15, EIF1AD, NTHL1, CHST15, PFKP, NDUFB1, CAPN15, RNF126, RPS15, PPP4C, BCL7A, CASTOR1, A4GALT, CD81, PGAM5, AAMDC, PNPLA2, RNH1, CTSA, SLC41A3, RPS29, MPV17, CCT3, MRPL22, DDX28, NDUFA13, PRELID1, LRRN4CL, EIF4A1, ARHGEF2, LZTS1, POLR1A, YBEY, ALG3, TSEN34, PIP5K1C, KLF2, LRP1, MIDN, PMF1, NAA60, NHP2, PDGFB, UFC1, TPCN1, RPL17, OGFR, PCBP2, EEF1A1, MMAB, KLF16, MYG1, BYSL, PDIA3, PIAS4, ATAD3C, ZNF593, IFI27L2, PCNX3, SHISA5, PLEC, ARF1, TMEM50A, CYRIB, PEX26, TTYH3, SPAG7, RPS11, AHNAK2, ERCC2, RAF1, SLC38A12, CYB561A3, CHMP2A, SRSF7, NCAM1, RUBCN, ALDH18A1, BLOC1S1, SERPINH1, SLC35A2, C8orf58, NDUFV3, SELPLG, BABAM2, ZNF746, NME3, ITGAE, RNF121, GGA1, VPS28, AK2, MECP2, SH2B2, OBSL1, SMCR8, DUSP5, CMC1, MTA1, NADSYN1, RARRES2, PHF23, GADD45A, TRMT61A, TRAPPC3, GALE, BLOC1S3, SPPL2B, TMEM108, NDUFS2, GNB1, RXFP4, LSS, PPCDC, NOCT, STK25, ZC3HAV1L, TRIM11, STARD13, RBM6, PHB1, ADARB1, VILL, HPS4, HNRNPM, PER1, CMTM7, STRADB, PIGG, FRMD8, PPL, ZNF689, PYM1, SNRPN, ZDHHC8, MRPL21, RPSA, NEXN, PGF, OAZ1, USF2, CAPZB, PSME2, DHDDS, MMP19, B4GALT7, CALR, RPS2, DDX47, DOLPP1, AHCY, DNTTIP1, MPI, OGFOD3, MANBAL, MAGED2, CUEDC1, RPL37, RPL15, INTS11, SUPT4H1, ACIN1, TBX1, CPSF1, RFXANK, RPL12, ALDH3B1, DPYSL3, AJUBA, BICD2, B4GALT1, FUCA1, RBM23, MSI2, PTDSS2, PMM1, SPIRE1, EWSR1, GABARAP, RHBDD3, UROD, TRIM28, BSG, MRPL15, RFLNB, STX10, RBX1, SIGMAR1, EXOSC5, RPN2, CNN2, HUWE1, PBX2, CLPTM1L, RPL18, TSPAN15, TJP2, ELOVL1, C12orf57, MAGEF1, VRK3, NOB1, ASCC2, RCSD1, KMT5C, NEK8, GNAZ, UBALD1, LOC102724023, CARD10, WDR13, SDR39U1, TTC9C, UNC119, FDPS, TUBB3, FLYWCH2, SLC27A1, MRPS24, RPL35A, MYDGF, EEF1B2, FLOT1, RPS8, SCAND1, LOC114841035, DYRK3, NACA, LRRC47, HSPA1A, EMC9, DHODH, PTRHD1, NDUFB6, RAPGEF1, SNRPA, TCEA3, CDC42EP2, ADAMTS15, TIMM13, POLR2F, PWP2, S100A16, VMP1, NDUFA11, POLR1H, TMEM179B, IP6K2, VPS4A, PSKH1, SMPD2, APEX2, FHL3, UBE2J2, TVP23A, CYB5R1, CBY1, CRABP2, LBH, SRA1, POU5F1, ALKBH7, CD2BP2, PRDX5, KIRREL1, SBK2, EIF5A, LRRC75A, SUMF2, A1BG, SLC4A11, C2CD2L, RPS20, RPIA, PAOX, EIF2A, CCM2, PLXNA1, PCYT1A, PDLIM4, ALKBH2, PTMS, MRPL38, FLT3LG, TRIP6, DNAJB1, RPS5, LRWD1, PSMG2, STT3A, P4HA2, NEIL2, TBCC, TMEM205, IST1, ECSIT, ITGA7, ELOVL3, CTTN, GAS6, EEF1D, EMD, MICAL1, ATAD3B, RPL36A, BRF1, SERPINB9, FST, BCL3, POLR3H, CTSB, VCP, PSMB7, BAIAP2, TFE3, UBIAD1, TADA3, SLC39A4, DCHS1, RHBDD2, GSTT2B, GGT5, MRPL12, DDX49, DYSF, SREBF1, VARS1, EIF2D, LY6G5C, PALS2, EIF3K, NUDT22, TMEM138, RPL26L1, OPA3, CPSF4, COG8, MVD, ISOC2, IGF2BP2, SSH3, KIAA1191, FIS1, DDX39B, SNTA1, ADRB2, PA2G4, DAG1, RBIS, PRMT7, OLFML2B, MBD3, HSD17B8, KLF13, NBEAL2, TMCC3, TMEM198, TAOK2, MTRFR, TMEM183A, SAT2, COL1A1, IP6K3, CNPY3, ATP6V0E2, MGAT4B, CDC42SE1, RAI14, HECTD3, RRAD, FOXK2, RPLP0, MRPS17, NOL6, TLNRD1, VMA22, RBFA, PACSIN2, SPRY4, ITFG2, EFHD2, CHD7, SRRM2, OLFML3, RIPOR2, IFFO1, S100A6, NSMF, ZNF384, PTTG1IP, RPL11, ADORA2B, TMEM101, ATP1B3, KLHDC4, UBB, FAU, NPM1, DECR2, ADCK5, GPR62, BAG1, IGFBPL1, CXXC5, WDR74, CD63, SNX33, C11orf52, SMARCC2, RPL37A, COL3A1, CTSZ, SARNP
